Gene lists read by software from the paper's tables and supplementary files (Rummagene). Names were converted to human gene symbols, whatever the organism studied; row order is not kept.

Genes (16): PDCD1LG2, CD86, CD200R1, KIT, TNFRSF9, VSIR, CD48, TNFRSF8, CD69, PTPRC, LAMP1, CTLA4, CD33, NCAM1, CD40, HAVCR2
Column: 12967_2022_3589_MOESM1_ESM.docx-1-Marker
Caption: The complete experimental protocols are presented in Additional file **1**  Additional file 1. Figure S1. Correlation between HO1 and immune cells. Figure S2. Correlation between HO1 and immune checkpoint/ligand molecules. Figure S3. Correlation between HO1 and immune checkpoint/ligand molecules. Figure S4. Immune cell distributions (CD4+ T, CD8+ T, B, and NK cells) in purified primary NK cells. Figure S5. Overexpression of HO1 in AML cells inhibited NK cell cytotoxicity via targeting the CD48-2B4 axis. Figure S6. Correlation between HO1 and HDACs expression. Figure S7. H3K27ac mediated the effects of HO1 and Sirt1 on CD48 expression. Figure S8. Schematic representation of HO1 mediated immune evasion to NK cells in AML. Table S1. Characteristics of patient samples. Table S2. Antibodies used for flow cytometry. Table S3. The characteristics of the primers used for qRT-PCR

Paper: PMC9441067
